Source: Rummagene, which extracts columns of genes from supplementary tables. Genes are given as human symbols even where the study used another organism, and not in the table's order.

Genes (106): RWDD2B, ZNF285, CACNG3, MEAK7, PLD3, CRYM, TMEM179, WDR76, MXRA7, GALR3, TOX2, SPTBN4, REXO1, CAMKK1, PDCD2L, TSC22D3, HS3ST4, SMIM10L2B, VAPB, PLCB4, MIS18A, RAB11FIP3, ZNF304, BMP2, CBLN4, ZNF780A, KIAA0513, L3MBTL2, NKPD1, PLPPR2, UBE2G1, MPPE1, PIGQ, RTTN, XKR7, TBC1D8B, ZXDB, RTL9, PGAP3, CSNK1D, TIPE1, TIMM50, SYN3, TM9SF4, ZC3H12B, ZNF541, FBXL20, FADS6, TNFRSF13C, PDZD9, TRIM72, HROB, PARD6A, TMEM255A, RTL5, NNAT, APOOL, HAPLN4, PKNOX1, FHOD3, LYPD5, TUBG2, MOCOS, LRFN1, CFAP410, PIM2, GID8, UBXN6, MNT, AVP, SAMM50, FUT1, CCNE1, PPP5C, ZNF382, MBOAT7, ZNF780B, ZNF830, ATRN, CHM, ZNF711, VPREB3, CYGB, TADA2A, CDKN2D, BECN1, CRTC1, CSNK1G2, HAS3, MCF2, MYH10, CACNG8, LRRC4B, SLC32A1, USP9Y, TNFSF9, CBARP, MBTPS1, ADAD2, TOM1, ZNF30, GRP, QTGAL, HS6ST2, TP53RK, EPN3
Column: elife-70779-fig8-data2.xlsx-Raw_enrichment_results-Unnamed_1763
Caption: of the adjusted p-value of each term. See also Figure 8—source data 1 and **Figure 8—source data 2**  Enrichment results of the genes in the consensus module (colored ‘turquoise’)

Genes (107): WFDC1, CCR10, ADISSP, KCTD2, PAFAH1B1, CACNA1G, CELF4, URB1, DUSP14, GDAP1L1, PIGQ, TM6SF2, LDOC1, EEF2K, VSTM2L, RCVRN, ACSL4, CEP170B, ZNF567, AURKA, KDM8, AFG3L2, CITED1, UBOX5, ACTR5, PTGES3L, BLOC1S3, DCX, OTUD5, UNC119, ASB16, ZNF780A, HSDL1, ZKSCAN2, TULP2, MBOAT7, CCT8, MAP3K10, RASD2, PTPRS, ZNF181, PYDC1, HPRT1, RNF152, TSHZ3, MYBBP1A, CHTF8, TMX4, KIF3B, TRIM69, AMER1, EFNA2, CBLN2, SULF2, GFOD2, TIMM50, CAMSAP3, PNMA8C, JMJD6, CLUL1, ZNF749, LAMP5, RANGAP1, PARVB, LTBP4, NEUROD2, RAB40C, SYT3, PSMD3, USP10, HOMER3, AR, TRPM2, CHM, U2AF1, ZSWIM9, FOXK2, GSE1, LIG3, BTBD2, ATP2A3, TM9SF4, GNAS, SLC16A8, FXYD7, UTY, C1GALT1C1, KLF16, SEMA6B, PDZD9, SEPTIN3, CARM1, HIPK4, SLC2A11, TOM1, MXRA7, ZNF180, ELAVL3, SELENOV, CHRNA4, ZNF222, PCDH19, FHOD3, PRPS1, DIAPH2, SMIM10L2A, LILRB5
Column: elife-70779-fig8-data2.xlsx-Raw_enrichment_results-Unnamed_1764
Caption: of the adjusted p-value of each term. See also Figure 8—source data 1 and **Figure 8—source data 2**  Enrichment results of the genes in the consensus module (colored ‘turquoise’)

Genes (108): TIPE1, YIPF2, MAP3K10, CSTF1, RAB40C, KCND1, ARMC7, MAGEC3, ZMYM3, CELF4, PDXK, TMSB4Y, PWWP3A, MFSD11, DCAF12L2, GRIK1, PROSER3, PTGIS, SELENOV, BAIAP2L2, FGF13, RAP1GAP2, PCDH19, GSG1L, SHANK1, FXYD7, UBE2G1, RIT2, MEAK7, CLEC4G, CILP2, ADCYAP1, CNTNAP1, ADAD2, JMJD6, ZC4H2, ZNF30, PSMD3, ALOX15, EXOC3L2, LSM14B, ZNF223, DYRK1B, EEF2K, DHDH, TRPC5, NETO1, TINCR, CDC25B, C16orf95, PIGS, PPP1R16B, TMEM143, AHNAK2, ZNF843, NAP1L3, PAK3, C20orf203, TNFRSF11A, NUMBL, SGSM1, CEP76, KCNQ2, AP3D1, ZC3H7B, TSC22D3, CSNK1G2, LENG9, RHBDL1, UTP4, RASD2, SORD, ZNF829, PVR, FOXRED2, RTL6, ZNF772, PLCB1, MSL1, ZNF653, TTI1, SLC25A42, POLR3E, TTPAL, PABPC1L2B, TTC9B, SUMO3, SPTBN4, TCP10L, THAP11, CSTF2, TCF20, PNMA8B, TBC1D3L, SLC9A6, ANKEF1, KIF3B, CA10, HS3ST4, PABIR2, RUNDC1, GAS7, FASTKD5, RAD51D, ANKRD27, RAB40B, TMUB2, KIAA0513
Column: elife-70779-fig8-data2.xlsx-Raw_enrichment_results-Unnamed_1765
Caption: of the adjusted p-value of each term. See also Figure 8—source data 1 and **Figure 8—source data 2**  Enrichment results of the genes in the consensus module (colored ‘turquoise’)

Genes (106): SLITRK4, SYNJ1, DUOX2, PABPC1L2A, SLC25A14, AP5S1, NPHS1, DNMT3B, TBCD, UPK1A, SCO1, PRR36, MSL1, SAFB, BORCS8, LPIN2, MGAT5B, TIMM29, GRIPAP1, SACK1D, ECSIT, FGF13, TEF, ZC3H12B, RAPGEFL1, HTR2C, P2RX5, CSTF2, TOM1L1, VAT1, NIP7, ALDOC, CACNG2, SNAP25, BTBD2, TRMT2B, SEH1L, ARK2N, GSE1, FBXO31, ZNF875, KDM8, B4GALT5, EID2B, FAM209B, SLC32A1, LDOC1, RHBDL1, EDC4, LAMP5, SLC5A2, TINCR, GPR179, NONO, KDM5D, TOMM40, SBK1, LTBP4, WDR24, SYNGR4, ZIK1, JAG2, KLK5, ACSL4, MARK4, DMKN, TRPC5, DIAPH2, SPNS2, EGLN2, LHB, BECN1, NLE1, PBX4, MFSD11, TMEM184B, USP10, CALM3, NLRP2, CDH7, ZNF235, APC2, NUP50, TTC9B, JPT1, WFDC1, EEF1A2, GLTPD2, GRK3, ZNF780B, POLR3E, CDR2, RRP7A, LZTS3, JSRP1, ATXN7L3, CCNP, C20orf203, GPATCH1, TIAM1, GATD3, RTL8C, ZNF407, SLX9, SS18L1, PKIG
Column: elife-70779-fig8-data2.xlsx-Raw_enrichment_results-Unnamed_1766
Caption: of the adjusted p-value of each term. See also Figure 8—source data 1 and **Figure 8—source data 2**  Enrichment results of the genes in the consensus module (colored ‘turquoise’)

Genes (103): PTGES3L, PACSIN2, RUNDC3A, ARK2C, ADPRM, SMARCA4, DYRK1B, KLK7, TIMM8A, ACTR5, JPH3, GSG1L, AR, LINGO3, SLC16A2, SYNE4, CDR2, DACT3, KCTD17, AKAIN1, ZNF441, ZNF14, LDOC1, TERF2, SPATA2, CLPTM1, ADARB1, PLK5, C16orf95, PVALB, WDR24, STK26, ARL4D, QTGAL, IFNAR1, KCNK15, NUMBL, SEZ6L, SULT1A2, PTGR3, LRP3, TFE3, NUDT14, RAPGEFL1, RTL9, HSD11B1L, RAE1, CITED1, ZNF233, NCAN, PLD3, PAK5, HS3ST2, COX11, TK1, AIRE, CSTF2, CSDC2, CAMKK1, UPK1A, HIPK4, MGAT5B, KLHL13, HUNK, TMX3, ERCC2, KIRREL2, GGA3, FAM222B, NECAB3, CYP2A6, SMIM10L2B, KCNJ4, SAFB, AP3D1, CABLES2, RNMT, GP6, ZNF134, AFF2, ISM1, AP2B1, RUSF1, DNMT3B, LIN7B, PANK2, DDX28, TGFBR3L, WIPF2, ZNF570, MEAK7, DDRGK1, MAP3K10, KIAA0513, STMN3, SOCS7, SHF, FBXL16, SIRAL2, MYBBP1A, TOP1, MINK1, KCNJ14
Column: elife-70779-fig8-data2.xlsx-Raw_enrichment_results-Unnamed_1767
Caption: of the adjusted p-value of each term. See also Figure 8—source data 1 and **Figure 8—source data 2**  Enrichment results of the genes in the consensus module (colored ‘turquoise’)

Genes (106): MAP2K4, SULT1A1, REXO1, NOB1, PCBP3, CDC6, CAMTA2, RDH13, ATP2A3, RLIM, SPTBN4, HS6ST2, ARMCX1, EGLN2, USP10, KIRREL2, PJA1, CYTH2, HS3ST2, ZNF154, KCTD17, MAP1LC3A, HIPK4, LRFN3, KRABD5, ATP1A3, SPC24, DUSP3, TTC9B, HSD11B1L, EPS8L1, IDS, DNAAF9, MAGEC3, WIPF2, TTLL1, PPP1R16B, DESI1, USP31, GID8, ELFN2, GALR1, LONP1, NECAB3, HTR2C, FBXL16, TMEM35A, RNF24, WDR44, ESRP2, DNAJC5, DNAJC28, FLOT2, STRN4, ADNP, MIS18A, PDCD2L, EPOP, GLA, JOSD1, PSMC4, GSE1, ZNF69, GNG13, DOK6, BTBD6, HLF, PTPRT, WDR45, ZNF682, RUNDC1, CFAP410, ZNF180, ST8SIA5, FBXO31, KLK10, ALKBH6, RASL10B, ZNF793, ZNF519, SMIM10L2A, SBK1, RIMS4, PGS1, SNAPC2, AFG2B, TM6SF2, PPP1R37, TMEM185A, GTSE1, NDUFAF5, NAP1L2, ASPHD2, TMPRSS9, TK1, GRB2, EPB41L3, ALOX15, POLR1G, ANKEF1, JSRP1, ADCYAP1, PMEPA1, C19orf73, KLHDC4, FAM171A2
Column: elife-70779-fig8-data2.xlsx-Raw_enrichment_results-Unnamed_1768
Caption: of the adjusted p-value of each term. See also Figure 8—source data 1 and **Figure 8—source data 2**  Enrichment results of the genes in the consensus module (colored ‘turquoise’)

Genes (105): EXOSC6, SRSF6, ATRN, ARMCX3, TMEM200C, SPTBN4, VAT1, EIF3C, PPP1R12C, SULT2B1, CHIC1, ZCCHC12, FKRP, TIMP2, NALF2, MLLT1, KLF16, MCAT, IGLON5, B9D2, HSFX1, GALR2, PGS1, TMPRSS6, MAGIX, EARS2, SNAP25, MEIOC, ZNF512B, TBC1D22A, ZFP3, C16orf95, GPC3, FOSB, TIMM8A, PLA2G15, SACK1D, CDC6, LONP1, KCNG2, ADRA1D, MN1, LTBP4, MAP1LC3A, PIP4K2B, DEDD2, URB1, UBE2G1, ZNF267, SYNE4, LINGO3, ARMCX2, ARHGAP44, KIAA0513, LPIN2, SUMO3, SLITRK4, HAP1, GGT7, RAB3D, COL6A1, NEXMIF, CD226, TOMM40, YWHAB, CTXN1, ZNF878, JPH3, EPS8L1, HDHD2, ATP9A, PLD3, ZNF546, FGF13, SIPA1L3, GNG7, YJEFN3, ZNF181, CCL3, SLC30A4, DHRS13, TMEM185A, MMD, ESCO1, MACROD2, DNAL4, GLTPD2, RAB22A, CTU2, USP31, CHRNA4, GNG13, ZNF671, CLIP3, NKPD1, GART, PPFIA3, IL13RA2, CACNA1H, SULT1A1, MPP3, PDXP, SREBF2, CRIP2, ZNF430
Column: elife-70779-fig8-data2.xlsx-Raw_enrichment_results-Unnamed_1769
Caption: of the adjusted p-value of each term. See also Figure 8—source data 1 and **Figure 8—source data 2**  Enrichment results of the genes in the consensus module (colored ‘turquoise’)

Genes (105): TP53TG3D, PTPRM, KRT23, ALKBH6, PPP1R12C, TMPRSS9, KCNQ2, SLC7A6, VSIG10L, BOLA2, SSTR3, RMC1, ANKRD54, NUP88, CILP2, ISM1, ZNF529, RTN2, ZNF780B, LDOC1, GLA, HSFX1, SCAF1, CD99L2, TCEA2, DPF1, GSS, SLC5A3, AARS1, GSE1, TMSB15A, NUMBL, SYT5, LASP1, TOP1, TOMM34, BLOC1S3, SPHK2, SEZ6, PRNP, CACNA1H, UBFD1, NBR1, ELAC2, AKAIN1, KLHL13, DIRAS1, SPNS2, NOG, GRIK5, BTBD2, FTCD, CANT1, MINK1, BEX5, FBXO31, TPSB2, VAPB, AFF2, L3MBTL1, LTBP4, SYP, CTIF, HIPK4, MLLT1, KLHL10, MPP2, ZFP64, TIMP2, CDT1, ZNF814, ELAVL1, HPRT1, DHPS, TTLL12, PSPN, CTXN2, GGNBP2, CBLN2, PGRMC1, ZNF30, FLRT3, TNFRSF13C, DLG3, CLPTM1, SLC66A2, PLPPR2, SLX9, KLHDC4, TAFA5, ZNF526, DNAJC28, ZNF714, DBF4B, RLIM, RNF157, PITPNB, ARHGAP35, EARS2, ADISSP, GGT7, TEDC1, EIF3C, MAGEE1, NPTXR
Column: elife-70779-fig8-data2.xlsx-Raw_enrichment_results-Unnamed_1770
Caption: of the adjusted p-value of each term. See also Figure 8—source data 1 and **Figure 8—source data 2**  Enrichment results of the genes in the consensus module (colored ‘turquoise’)

Genes (106): KCNE2, GIT1, NPIPB12, ST3GAL2, ADAMTS10, DUT, NEXMIF, RBFOX3, ZSCAN1, TMSB15A, TPSB2, ZNF653, SLC23A2, XBP1, MARK4, RAB12, SEPTIN6, CLIP3, EIF3L, PDXP, ZNF382, OPA3, SYS1, JPH3, ZMYM3, PBX4, C16orf95, GSS, COX10, SPINT2, ALG12, TOX2, AP3D1, ACLY, ADAM11, TSHZ2, ADARB1, GART, SPATC1L, SMIM45, BOLA2, GSK3A, PRMT7, KRT17, FXYD7, ZNF91, CD99L2, NKRF, SPTBN4, GEMIN7, MPPED1, VPS35, AFF2, MMP24OS, WDR44, PSPN, DHRS11, THOP1, RPAIN, SRSF6, EEF1A2, PPP6R1, ATRX, DCTN5, PCSK2, UBFD1, FBXW9, CBFA2T3, ANKRD29, NPAS1, GNAS, PRPSAP1, PPP1R3F, CTU2, SLC25A41, DGKE, ZNF615, C17orf107, GNG7, OPRL1, NIPA2, UBE2I, DBP, GABRQ, ARL4D, MAP3K10, EGLN2, EPB41L3, DYM, NETO1, CANT1, NUMBL, PLXDC1, ARMCX5, RTL8B, TASP1, ADNP2, SYT5, CDC25B, CBX6, MYBBP1A, LSM12, ZNF574, PRMT1, MAMLD1, ARMCX1
Column: elife-70779-fig8-data2.xlsx-Raw_enrichment_results-Unnamed_1771
Caption: of the adjusted p-value of each term. See also Figure 8—source data 1 and **Figure 8—source data 2**  Enrichment results of the genes in the consensus module (colored ‘turquoise’)

Genes (104): SULT1A4, ZNF385C, CYP24A1, ZNF554, UBE2I, TMEM200C, DIRAS1, MAZ, ZDHHC15, RNF113A, NONO, TOX2, SEPTIN3, DCTN5, CBX7, ZCCHC12, SLC25A23, FITM2, ZNF14, PCNT, CA11, GCAT, TMEM185A, ZNF778, BAIAP3, ZSCAN18, EGLN2, MYO5B, COPS2, JSRP1, PCBP3, UQCC1, SLC16A8, FBXO31, AKAP1, DEDD2, CORO6, ZNF681, KREMEN1, RALBP1, B9D2, ARMCX5, UPF3B, RTBDN, CHP2, BFSP1, PIGT, CAMTA2, G6PC3, EDN3, CDT1, ARMCX3, TTC39C, MRM1, RBFOX3, CACNB1, CPT1C, BRSK1, PPP1R37, SLC5A3, PRRG3, HS3ST3B1, PNMA3, GPRASP1, CDS2, IL34, GABRQ, ALOX15, LTBP4, LOC102724594, ECSIT, CATSPERG, NDUFAF5, BBC3, SMPD3, MMP24OS, QPCTL, PGK1, TTC9B, HAP1, ZNF28, JMJD6, PITPNM3, ORC6, MOV10L1, DUSP3, AP5S1, KLHDC4, EFTUD2, SULT4A1, ZNF567, ZNF407, CIC, TUBGCP5, ZNF529, ZNF559-ZNF177, CHAF1B, STMN3, DMKN, C2CD4C, ERCC2, RTL8C, USP27X, CBX8
Column: elife-70779-fig8-data2.xlsx-Raw_enrichment_results-Unnamed_1772
Caption: of the adjusted p-value of each term. See also Figure 8—source data 1 and **Figure 8—source data 2**  Enrichment results of the genes in the consensus module (colored ‘turquoise’)

Genes (103): ZNF468, MAST1, KLHL10, PTPRM, NUMBL, CBFA2T3, KCNH4, PRKCB, ATP1A3, MMP24, POLR1G, RPS6KA6, SLC6A4, ZFP3, SHC2, VAC14, TTPAL, LINGO3, COL6A1, ATF5, ZNF556, MAGEE1, GDAP1L1, SYNGR1, PLD3, GPRASP3, GPRASP1, ANKRD54, SPAG4, ZNF562, BLOC1S3, PANX2, PANK2, SIM2, IL11, PAFAH1B3, MAGEL2, NPIPB12, MEIS3, RASL10A, SMIM10L2B, THOP1, ZNF441, NSDHL, BAIAP3, GABRA3, LSM14B, EPX, GALK2, MFSD11, WFDC2, VAPA, MBD1, DOP1B, ZNF382, ZNF329, TUBA8, RBM11, TTC19, PGRMC1, PTGR3, MACROD2, DMWD, CHP2, ACACA, AURKA, PNPLA5, ZNF93, UNKL, FUT1, CHGB, TMEM255A, HDAC5, ZFP90, CYP2A6, PNMA6A, NHSL2, TMEM184B, ZNF512B, MPP3, STAC2, NMT1, PRRT2, CLCN5, ZNF526, ZNF829, ARMCX2, KIAA0753, CBX8, GGN, CPNE7, CTU2, VSTM2B, CRB3, GLTPD2, CBX4, CD99L2, CABYR, PROSER3, HDIP1, POLR3F, JPH3, PACSIN2
Column: elife-70779-fig8-data2.xlsx-Raw_enrichment_results-Unnamed_1773
Caption: of the adjusted p-value of each term. See also Figure 8—source data 1 and **Figure 8—source data 2**  Enrichment results of the genes in the consensus module (colored ‘turquoise’)

Genes (102): NDN, CDH3, EPB41L1, HIPK4, PRR19, TAF4B, TCEAL1, RBBP9, CDIPT, CLCN7, RBM12, PRKCB, PGS1, MAZ, FBXL20, TUBB4A, GRIK5, NUP88, CALR, SPATA2L, ZNF567, PIN1, MGAT3, SPRED3, ACLY, HLCS, ACBD4, SMIM10L2A, KIRREL2, DTWD1, C19orf12, FTCD, TADA2A, GSK3A, ZNF845, SIM2, KLHDC4, FLRT3, ZNF778, TMEM191B, MADCAM1, PNCK, HROB, CYP2A7, TULP2, STEEP1, NUDT10, XIAP, EXOC3L2, DIRAS1, DCC, MYPOP, MED31, MPP2, KCNK15, TTLL1, FITM2, ATRX, C1GALT1C1, RNF24, CENPV, CALB2, ZNF554, BAIAP2L2, KCNJ4, RTL5, TSPOAP1, UBE2S, MINK1, AP1B1, SAMD10, ZNF626, ZNF585A, SLC8A2, BMP2, CSTF1, PNMA3, ACOT8, NETO2, ZNF57, APOOL, TBC1D16, SS18L1, NAPG, RAB12, CACNG3, CDT1, PNPLA3, FOSB, ZNF473, UNKL, GABRQ, LRRC37B, GALR1, EGLN2, MLX, GPRASP2, ZNF544, DENND6B, ZNF69, NRIP1, CBX4
Column: elife-70779-fig8-data2.xlsx-Raw_enrichment_results-Unnamed_1774
Caption: of the adjusted p-value of each term. See also Figure 8—source data 1 and **Figure 8—source data 2**  Enrichment results of the genes in the consensus module (colored ‘turquoise’)

Genes (102): IER2, HRH3, CHM, SPTBN4, RPS6KA6, USP25, SLC27A2, MTMR4, SEPTIN6, SGSH, FAM209B, ADRA1D, KCNC3, SEZ6L2, DUSP14, ALKBH6, ZNF385C, SAMM50, GNAL, RETREG3, TTC3, KCTD1, DGCR6, TMX4, TTLL12, ZNF574, PCSK2, DHDH, DLGAP4, PNMA6A, ZNF714, THOP1, MIEF1, GPRASP3, RTN2, NUDT11, NEUROD2, B9D2, MAPK8IP3, HCN2, C17orf107, TNFSF9, PHLPP2, TCEA2, CPNE7, SLC9A6, KCNG2, HLCS, RPAIN, NOVA2, SNRPN, ZNF875, TENM1, RHOT1, FANCA, CBFA2T3, ASB16, HEXIM1, MYADM, PDZD4, RIMS4, LSM12, PHF20, MBD2, NEFH, CITED1, CLCN7, TBC1D16, MARK4, CTU2, ZKSCAN2, TIMP2, CIC, NSDHL, TANGO6, KCNJ4, TTPAL, TMEM145, SHFL, PRRT2, NPTXR, KPTN, GRIA3, ZNF628, ZSWIM3, CACNG3, ZNF563, CCNE1, PNMA6F, ZNF829, ERVK3-1, SLC24A3, ZNF57, RYR1, RALBP1, ZNF287, ASGR1, SHANK3, RAB9B, PCNT, TLE6, ITFG1
Column: elife-70779-fig8-data2.xlsx-Raw_enrichment_results-Unnamed_1775
Caption: of the adjusted p-value of each term. See also Figure 8—source data 1 and **Figure 8—source data 2**  Enrichment results of the genes in the consensus module (colored ‘turquoise’)

Genes (106): DCAF12L2, ZCCHC18, EPN1, ZNF585A, IL17RA, MPPED1, CLIP3, ZNF77, CACNA1A, PHKB, ZNF778, IGFL4, THOC5, PRKCG, KCTD13, SGSH, RAE1, ACR, CDIPT, GARIN5A, NAA20, SLC26A11, CDH2, TUBG1, CHMP1B, SPATA2L, HS3ST4, LTBP4, MCOLN1, CAMTA2, PLCB1, VAPA, CDT1, GSPT2, CBX6, BEX1, CCDC144A, ZNF556, ZKSCAN2, RAB27B, FAHD1, PAFAH1B3, EPB41L1, PRNP, CACNA1I, MEGF8, CCDC106, G6PC3, PARVB, HAS3, SLC66A2, CTSA, TLE5, ZSWIM9, ZFP92, LHB, PPM1E, CAPN12, PNMA6F, TMUB2, YWHAB, DHPS, JOSD1, BFSP1, CANT1, HDX, ZNF821, GABPB1, HEXIM2, SPIRE2, ANGPTL6, XIAP, CHODL, PITPNM3, PABPC1L2B, SRC, CAMSAP3, KCNH4, FOSB, DGCR2, FGF13, NAP1L3, ATP1A3, DEDD2, ZNF493, UPF3B, ZNF584, GID8, TCEAL1, SERINC3, OPRL1, SNURF, POLRMT, RHBDL3, MAPK8IP3, TSHZ3, TTC3, OPA3, DLG4, PSMD3, TBC1D3L, DYRK1A, PNMA3, ZNF569, WDR7, L1CAM
Column: elife-70779-fig8-data2.xlsx-Raw_enrichment_results-Unnamed_1776
Caption: of the adjusted p-value of each term. See also Figure 8—source data 1 and **Figure 8—source data 2**  Enrichment results of the genes in the consensus module (colored ‘turquoise’)

Genes (106): HNRNPL, PLCXD1, ST8SIA3, RAB40A, ZNF574, DOC2A, FAHD1, ZNF57, B4GALT6, HDAC5, ZFP92, WDR7, ZSCAN5B, DMXL2, PSMD7, EPN1, QPCTL, FMNL1, LOC102724200, LDOC1, MSL1, GRIK5, TUBG2, DNASE1L1, HS3ST4, SEZ6L2, ANKRD27, BLCAP, INSM1, POLR3F, ZNF529, DCAF12L2, KDM8, SLC25A14, PLD6, TRIM37, SLC12A5, ZSWIM4, FANCA, CLTCL1, FBXW9, LONP2, GNA11, ZNF570, ZNF526, RADX, CNFN, PABPC1L2A, DLGAP4, FAM133A, CHTF8, APOOL, PNMA8C, TOMM34, LAMP5, SHISAL1, ADSL, RNF113A, ZNF875, MPPE1, CHRNA4, NCAM2, PKIG, CAMSAP3, DNAL4, CYTH2, CLEC4G, ZNF324B, FGF22, YBX2, RBFA, TCF25, NIPSNAP1, CBFA2T3, C17orf75, CPNE7, PRR19, ATXN7L3, CBX7, NUMBL, GPR179, MEIOB, MAGED1, ASPDH, ATP6V0A1, LIN7B, ATP2B3, ENDOV, TMEM121B, CACNG7, KCNJ6, NUP88, TLE6, PNMA6A, SLC26A11, OPA3, GABRB3, RBFOX3, ICAM5, NAPG, SLC23A2, ZNF675, SULT4A1, KIAA0753, PMEPA1, DYRK1A
Column: elife-70779-fig8-data2.xlsx-Raw_enrichment_results-Unnamed_1777
Caption: of the adjusted p-value of each term. See also Figure 8—source data 1 and **Figure 8—source data 2**  Enrichment results of the genes in the consensus module (colored ‘turquoise’)

Genes (105): GSK3A, PNMA6F, MEIOB, NF2, AFG3L2, PEX26, NEURL4, COASY, SPIRE2, RIMS4, RHOXF1, TDRD12, ZNF778, CDS2, SULT2B1, RTL6, RUNDC3A, ZNF569, FLCN, GABRA5, CDH22, SMG8, C2CD4C, DEDD2, CELF5, NDRG3, PSMD11, RINL, B3GALT5, ASMTL, C19orf73, LYSMD2, IGSF5, QPCTL, TLCD3B, ZSCAN5B, MRTFA, SYNGR1, ZNF324, NAPB, ZSCAN5A, MC1R, PHLDB3, PALM3, DIAPH2, PRR36, MAP3K14, LOC102724594, RPAIN, UTP4, SMARCA1, ENDOV, APP, GNAL, MEGF8, SEPTIN5, PAK5, SYNGR3, PIGT, PNPLA3, NPTXR, ZNF711, TNPO2, TBC1D8B, PNCK, DMWD, SLC16A2, KCNQ2, ATP2B3, N4BP1, KCTD13, SPATA2L, LOC122526780, CACNG8, ARHGAP36, CCR10, ZNF77, ATP6AP1, GSG1L, ZNF574, TCEAL1, KDM8, RAPGEFL1, NNAT, NPTX1, NEDD4L, GLG1, ZNF681, SLITRK4, HROB, MAGED4B, SLC24A3, NOL4, EGLN2, RAB22A, ZGLP1, LRRC4B, TLE5, RAB9B, CBX8, ZNF382, PNMA8A, SOCS7, PALM, ZNF793
Column: elife-70779-fig8-data2.xlsx-Raw_enrichment_results-Unnamed_1778
Caption: of the adjusted p-value of each term. See also Figure 8—source data 1 and **Figure 8—source data 2**  Enrichment results of the genes in the consensus module (colored ‘turquoise’)

Genes (105): PRKACA, MPPE1, C1GALT1C1, PDZD4, OCRL, CBLN1, FZR1, FRMPD3, CDC6, TUBA8, TMOD2, ZBTB45, ANKEF1, GDPD1, FBXO27, CCNE1, ATP2B3, ZNF582, RPTOR, PPFIA3, GABRG3, ZSCAN5A, RLIM, SHC2, CNTNAP1, TLE6, CNFN, FAM171A2, PNMA8B, TBC1D16, MLX, ZNF575, RAB9B, MAPRE2, CABP7, TTI1, DSN1, NTHL1, TMUB2, DMWD, ACOT8, ADAMTS5, NPTX1, CRHR1, EPOP, TGFBR3L, CIC, MBOAT7, NIP7, KCNB1, CYP2A6, PITPNM3, ASB16, TCF25, MISP, PCP4, PNCK, SHISAL1, FANCA, SNAPC2, FDX2, NAA20, MAST1, NUP50, ARSL, CPNE7, FGD1, SYNDIG1, CHM, MED31, TNK1, GRP, CBX6, ZNF540, YWHAB, MAPK3, SBK1, TUBB3, SLC25A17, STK26, DOC2A, MED9, SYT3, SPHK2, CEP76, FAAP24, GNA11, CHGB, CDK5R1, PCDH19, MGAT3, AFF2, ZCCHC18, SYNGR3, GSG1L, GDI1, RBM11, EEF1A2, MYPOP, VAPB, ZNF570, DEDD2, ZNF567, ZNRF1, TANGO2
Column: elife-70779-fig8-data2.xlsx-Raw_enrichment_results-Unnamed_1779
Caption: of the adjusted p-value of each term. See also Figure 8—source data 1 and **Figure 8—source data 2**  Enrichment results of the genes in the consensus module (colored ‘turquoise’)

Genes (105): CCDC157, GPATCH1, KLK5, MAPT, ZNF582, MAGEH1, SEH1L, SPATA2L, ATP1A3, HEATR3, GRIA3, MIEF1, ADGRL1, PKD1, AFG3L2, ZNF829, YPEL2, RTL6, ZCCHC18, SRC, PDE4A, INO80C, SGSH, ARMCX1, SPIRE2, CFAP61, ZNF526, ZNF48, TMED6, NOVA2, LRFN1, SIPA1L3, MAPK3, UTP14A, SLC32A1, NTHL1, IDS, FARSA, PNCK, KRT23, KIAA0753, CCT8, SBK1, PLPPR3, SNAPC2, TOMM34, CCDC188, BAIAP2, ZNF667, NLGN2, PAFAH1B3, MADCAM1, CELF5, CTXN1, ZCCHC3, PRDM15, STMN3, HS6ST2, PHLDB3, ZFP1, C17orf100, MEIOC, SCAF1, PIP4K2B, SLC37A1, APMAP, L1CAM, ZSWIM3, RNF128, TLE5, UBL4A, CALM3, MYPOP, SIRAL2, NAP1L3, PDZD4, MC1R, MFSD12, MC4R, ARSF, CBX7, PRPS1, LILRB5, NRIP1, BMP2, NEXMIF, APBA2, TSHZ3, TMUB2, ASIC2, PTGES3L, SULT1A2, FUT1, GNAS, RAI1, SNAP25, DEF8, ST13, LEO1, PTGIS, IRGQ, TMEM191B, PRR19, ATXN7L3, RETREG3
Column: elife-70779-fig8-data2.xlsx-Raw_enrichment_results-Unnamed_1780
Caption: of the adjusted p-value of each term. See also Figure 8—source data 1 and **Figure 8—source data 2**  Enrichment results of the genes in the consensus module (colored ‘turquoise’)

Genes (104): SULT1A1, SYNGR1, CDKN2D, NUP50, GSK3A, RUNDC1, POLR2A, RUNDC3A, MEGF8, PIP5K1C, ASGR1, ISM1, WDR88, DPF1, ZFP28, RAB26, ADAM11, RNMT, TSC22D3, ZNF585A, ENTREP2, R3HDM4, FZR1, LASP1, MAGEE1, DNASE1L1, LENG9, GTSE1, L1CAM, LRRC37A, WDR4, TULP2, ZNF74, KRT17, PPP1R16B, PWWP3B, ZNF48, XIAP, RNF152, PRR19, INSM1, SELENOV, ADAT1, DGCR6, DACT3, CEP76, ARMCX3, USP25, PDZD4, KCNS1, GRIK5, TUBB3, TUBG1, PRMT1, ANKRD27, HCN2, SLC25A14, KLK10, TFF3, DNAJC5, GNA11, CALR, ZNF575, ZNF235, PKD1, B4GALT5, NRSN2, LOC122526780, ATXN7L3, PNMA8B, CTSA, TERF2, ZNF667, FANCA, STS, TMEM132E, L3MBTL2, TCF25, ZNF689, SS18L1, BLCAP, GRIK1, G6PD, GPC3, ENTPD6, SIPA1L3, CACNA1I, ELAVL1, EIF3C, TOM1L2, TOX3, PVALEF, NOVA2, USP51, SLC1A6, MAPK6, TMX4, SLC39A6, SLC26A11, CTXN1, DIAPH2, TMEM185A, DHX40, RNF215
Column: elife-70779-fig8-data2.xlsx-Raw_enrichment_results-Unnamed_1781
Caption: of the adjusted p-value of each term. See also Figure 8—source data 1 and **Figure 8—source data 2**  Enrichment results of the genes in the consensus module (colored ‘turquoise’)

Genes (103): VAT1L, DLG4, SPINT2, NSMCE3, OCRL, TUBG2, VSIG10L, FSCN2, LRRC37A2, EIF3C, ADNP, MOCOS, TNFRSF11A, ZNF285, HSFX1, SEH1L, ENDOV, NOB1, CIC, RADX, SLC37A1, ZNF574, ZNF470, CARM1, CERK, RAD23A, SENP3, DHDH, SIRAL2, ZNF519, MC1R, ZNF689, UBQLN2, TRIB3, VAT1, ARMCX2, CPT1C, CASKIN1, CNFN, RUNDC3A, CSTF2, MFSD12, HAP1, ATP6AP1, SLC35E4, SHROOM2, CLTC, ZNF830, DPF1, SACK1D, ADSL, ELAVL1, LRP3, IKBKG, TJP3, RPGRIP1L, ARHGAP36, BCL2L10, KISS1R, GP6, NNAT, PPP5C, BOLA2, PYGB, FAM171A2, DGCR2, TIAM1, CHODL, PLCB1, ZFP28, SCARF2, POLRMT, WIZ, XRCC1, GID8, PABIR2, SLC12A5, RANGAP1, EFTUD2, ZNF512B, EID2B, CACNB1, CELF5, MGAT3, DEF8, TDRD12, PKNOX1, TMEM145, GID4, SYS1, ACSL4, RAB26, ZNF875, DBNDD1, ZNF317, ATRX, NDUFAF5, SPIRE2, CALM3, NPAS1, NAPB, ASGR1, CFAP119
Column: elife-70779-fig8-data2.xlsx-Raw_enrichment_results-Unnamed_1782
Caption: of the adjusted p-value of each term. See also Figure 8—source data 1 and **Figure 8—source data 2**  Enrichment results of the genes in the consensus module (colored ‘turquoise’)

Genes (102): DACT3, ARL17A, UBL4A, TUBB3, CA4, MEGF8, ZNF569, LAMP5, ZNF180, ZC3H7B, RNF128, ARHGAP36, GTSE1, PHLDB3, SMIM17, ZNF470, BBC3, CDYL2, CLCN4, GOLGA8H, TOP1, FXR2, CATSPERG, MLST8, PAK3, FAM171A2, NPIPB12, WDR4, FBXL19, SYNDIG1, IRGQ, DEDD2, GNB5, CDH7, L3MBTL2, AP1M1, DYRK1B, CCR10, TMEM35A, POLR2E, CFAP119, EEF1A2, MACROD2, MPP1, NACC1, TCF25, HAS1, DRG2, GPI, ESCO1, VSTM2L, ARHGDIA, CLTCL1, STAC2, PGK1, SPINT2, MATK, MEIOC, YBX2, CD99L2, FHOD3, STK26, FZR1, CSNK2A1, BOLA2, YIPF2, RTL8B, RNMT, MIEF1, ZCCHC2, GINS1, CDH22, FGF22, RAD51D, FTO, U2AF1, GDI1, PNMA8C, SAMD10, SPIN3, NCAM2, NMT1, KLHL22, MOCS3, TBC1D22A, NBR1, PAFAH1B3, LHB, ADAMTS10, HUNK, FAAP24, EPS8L1, OSBP2, AP2A1, PIP5K1C, CASKIN1, PIGT, EXOSC6, NPTX1, ACLY, DOC2B, ZNF559-ZNF177
Column: elife-70779-fig8-data2.xlsx-Raw_enrichment_results-Unnamed_1783
Caption: of the adjusted p-value of each term. See also Figure 8—source data 1 and **Figure 8—source data 2**  Enrichment results of the genes in the consensus module (colored ‘turquoise’)

Genes (105): ZNF559-ZNF177, SULT1A4, PSMC4, MC1R, MYO5A, KCNG1, CDH7, TAFA5, PRR19, ZNF615, TCEA2, WFDC2, STMN3, ACBD4, TEF, ATF5, STX1B, ZNF575, RYR1, RPTOR, RANGAP1, ZNF222, APPBP2, PKNOX1, ZNF570, MFSD12, CENPN, SMIM17, INPP5J, ZFR2, PDCD2L, CNTNAP1, MEIS3, SLC35E1, DBNDD1, ADAM11, RPS6KA6, SPIN2B, RTL8C, STK26, FRMPD3, HCCS, TMX3, CELF4, TIMM29, PGP, IER2, ZNF304, TJP3, GABRA3, SRXN1, MLST8, RRP1B, TP53RK, ZNF385C, FBXL20, FBXL19, ESCO1, HS6ST2, PTPRT, PALM, CBARP, BRCC3, CNFN, ENTPD6, ZNF426, BEX5, MEIOC, ZNF526, NEURL4, CERK, PI4KA, PNMA8B, LIN7B, AARS1, NANP, PPP1R12C, URB1, PVR, OTUD7A, TIMM8A, WDR88, NLE1, G6PD, LIAT1, SHBG, TTI1, SEPTIN5, SLC35D4, GGN, HTR2C, DEF8, DCX, PAK5, STRN4, MAZ, CACNA1I, GNAO1, UBL4A, NSF, ADAMTS5, MAFG, ARL4D, FLRT3, MYO15A
Column: elife-70779-fig8-data2.xlsx-Raw_enrichment_results-Unnamed_1784
Caption: of the adjusted p-value of each term. See also Figure 8—source data 1 and **Figure 8—source data 2**  Enrichment results of the genes in the consensus module (colored ‘turquoise’)

Genes (105): ACOT8, SLC8A2, MATK, ARMCX5, IL13RA2, EFTUD2, HDX, TRPC5, PRRT2, MOV10L1, GPC3, EFNB3, STX1B, MED26, LRP3, DRG1, PDXK, G6PD, SULF2, DBF4B, TMEM145, GSK3A, SPRED3, ZNF562, PPP2R1A, ZNF668, TNK1, TBC1D22A, WNT3, C19orf73, PGP, SERPIND1, SLC35D4, PIP5K1C, PHLDB3, PCSK2, ALKBH5, RASL10B, BAIAP2, MCTS2, TUBB3, BECN1, CAPN12, CHRNA7, DACT3, CSDC2, TMX3, NEUROD2, L3MBTL1, GNB1L, EFNA2, ATP9A, ZNF835, DNAJC5, GABRQ, AMFR, DUSP3, NOTUM, MISP, FKRP, RNPS1, VPS53, HNRNPL, ZC3H7B, MAZ, ST3GAL2, PIN1, ZNF540, ZNF749, CCT8, ZNF223, BCAS3, U2AF1, TSC22D3, CMIP, ADSL, ZNF546, DOK6, NMRK2, LOC102724594, IRGQ, ZNF181, SYNJ1, GLA, ANKEF1, ZNF473, PPP6R1, SMARCA4, HEXIM1, KCNH4, ARPP19, RMC1, DOC2B, SCRT2, TOMM40, RIT2, ZXDB, SMIM10L2B, MSL3, TMLHE, DKC1, CACNA1A, PYGB, SLC32A1, HS6ST2
Column: elife-70779-fig8-data2.xlsx-Raw_enrichment_results-Unnamed_1785
Caption: of the adjusted p-value of each term. See also Figure 8—source data 1 and **Figure 8—source data 2**  Enrichment results of the genes in the consensus module (colored ‘turquoise’)

Genes (104): BRCC3, PPP1R16B, NLGN2, SLC25A17, ZNF512B, ACSL4, KCNB1, FAM110A, ZFR2, NMT1, TIAM1, HNRNPL, FRMPD4, PNMA3, LIAT1, MPP3, DBNDD1, RNPS1, ZSWIM3, IL13RA2, ARMCX1, METTL2A, CDIPT, ZNF749, BRSK1, SCG5, SETBP1, ZNF30, MYZAP, RYR1, PTGES3L, TMEM38A, TEF, ZNF575, IFNAR1, DESI1, MEGF8, APOOL, CIC, RMC1, ZNF28, PANX2, ADAM11, DOK6, IL34, SMIM10L2A, EEF2, CHD3, SPC24, PLPPR3, STRN4, FBXO27, MIEF2, HPRT1, ATP6V0A1, KCNN4, GPRASP1, CDH13, GEMIN4, PIN1, TAFA5, RAC3, BFSP1, DEF8, PVALEF, GEMIN7, RPRML, ZNF541, PGBDF, GPI, ZNF668, SPRY3, ANKRD29, HEXIM2, PGAP3, PRSS8, KLHL13, IKBKG, ZNF233, AIRE, TPX2, RTL10, PWWP3A, ZNF772, FITM2, PPFIA3, KCNC3, SHFL, PALM3, NPAS1, AMER1, ZFP64, RRP1B, TJP3, PRRT2, SNAP29, ZNF780B, RTTN, NUDT21, ABCA3, SNAP25, EIF4ENIF1, GINS1, RBM11
Column: elife-70779-fig8-data2.xlsx-Raw_enrichment_results-Unnamed_1786
Caption: of the adjusted p-value of each term. See also Figure 8—source data 1 and **Figure 8—source data 2**  Enrichment results of the genes in the consensus module (colored ‘turquoise’)

Genes (105): PRSS36, SACK1D, PNMA6A, TLK2, PAFAH1B3, DKC1, GARIN5A, ARVCF, USP25, TTPAL, SIN3B, PRPS2, PRKACA, CNFN, SLC17A7, FMN1, NECAB2, SIPA1L3, PTGIS, ALG12, DESI1, COASY, APC2, WDR44, DNAJC28, BBC3, PPP1R37, ASB12, TM9SF4, ACBD4, TVP23B, AZU1, FXYD7, DUS1L, EFTUD2, TCEA2, GLOD4, CCNF, MPP1, CBLN2, ZSWIM9, KLHL13, RINL, KCNAB3, PISD, RAB39B, GPRASP2, SEC23B, ZNF549, NPEPPS, ZNF222, PDXK, DENND6B, TTC39C, ZNF711, ARK2N, ISM1, ZNF468, MPP2, ABCA3, VAC14, CAPN12, ZNF780A, MEI1, ZFY, SLC9A6, VPS53, ZNF285, ZBTB7A, OGFOD1, CTSA, PSMD3, CCL3, PABIR2, DOC2B, PAK3, NMRK2, SLC35G6, ANGPTL6, LRFN1, RUNDC1, ST13, CYP24A1, MIS18A, IL11, FKRP, PDCD2L, MATK, FSCN2, VN1R1, ANKRD29, RAB3D, SEZ6L2, RTTN, FMNL1, P2RX6, CDIPT, NANP, RSPO4, ARMCX3, PRSS8, SHFL, XRCC1, CFAP410, ALDH1A2
Column: elife-70779-fig8-data2.xlsx-Raw_enrichment_results-Unnamed_1787
Caption: of the adjusted p-value of each term. See also Figure 8—source data 1 and **Figure 8—source data 2**  Enrichment results of the genes in the consensus module (colored ‘turquoise’)

Genes (104): NDUFAF5, PLPPR2, L3MBTL2, TMEM143, DMKN, BRCC3, BLOC1S3, ALOX12B, CHODL, NETO1, DIAPH2, LIPC, ZNF772, UBE2S, B4GALT5, SLC24A3, TANGO2, EEF2, POLR2A, TTC39C, CREB3L3, ARMCX2, TMEM74B, MAP3K10, FASN, MRM3, PHLDB3, MEIS3, NMT1, MPP1, CCNF, RTL8B, DPF1, GLRA2, PNMA6F, VAT1, DOK5, ADGRL1, PRR14L, ZNF180, HEXIM1, SREBF2, ICAM5, MOV10L1, ARK2C, ASPDH, GATD3, ZNF416, CBLN2, WDR44, NUP93, CYB561, PGRMC1, GART, TEDC2, CABYR, SACK1G, PRSS36, GEMIN4, PKIG, MED16, ZFR2, KPNB1, TMLHE, KIF3B, ZNF223, DCX, SUMO3, URB1, NPAS1, TIMM50, PPP6R2, ZNF845, OCEL1, SEZ6L2, PRR19, TMEM191C, FHL1, TRIM72, IRGQ, ZNF181, GPRASP3, FBXO27, ZNF335, PLK5, MCTS2, HNRNPL, RPH3AL, GGNBP2, SLC38A8, DBNDD1, SCAF1, PHLPP2, ARHGDIA, AR, MEI1, OPRL1, MLX, LSM12, MSL1, TOP1, KCTD13, MAP3K14, PGBD4
Column: elife-70779-fig8-data2.xlsx-Raw_enrichment_results-Unnamed_1788
Caption: of the adjusted p-value of each term. See also Figure 8—source data 1 and **Figure 8—source data 2**  Enrichment results of the genes in the consensus module (colored ‘turquoise’)

Genes (102): C20orf203, PRMT1, ATCAY, TCP10L, RAPGEFL1, LOC102724200, ZGLP1, ELAVL3, ZCCHC12, PVR, RORA, TEDC2, SLX9, RETREG3, AP1S2, TBKBP1, ANKRD24, ZNF407, BEX1, MAFG, MYADM, SENP3, UBE2L3, SPATA2, HEXIM2, ZNF521, SPINT2, MACROD2, NETO1, NCAM2, EXOC3L2, TNFRSF13C, CRHR1, LIAT1, ZNF821, STEEP1, RINL, SLC8A2, SELENOV, RTL8C, MBTPS1, SYNGR4, LDOC1, BRCC3, UPK1A, TMSB15A, PTPRT, ACBD4, CBLN4, WDR44, CDH22, TRIM72, TMLHE, ARL2BP, ZIK1, R3HDM4, SREBF2, SLC12A6, TTC9B, TBC1D24, SPRY3, PYDC1, RANGAP1, SNPH, G6PC3, B9D1, ZFP92, CCDC106, ST8SIA5, BBC3, AKAP8, TM9SF4, PCDH19, CFAP410, ZNF575, ACE, ZBTB7A, ALOXE3, PANX2, TMEM145, CSNK1D, DEPDC5, YWHAB, REXO1, PJA1, SBF1, SLC5A3, ZNF229, NBR1, CCDC188, GLOD4, DOC2A, DOC2B, BABAM1, SYT3, TIMM50, KCTD13, FXYD7, DHRS11, KCNN4, TIMM22, NAA20
Column: elife-70779-fig8-data2.xlsx-Raw_enrichment_results-Unnamed_1789
Caption: of the adjusted p-value of each term. See also Figure 8—source data 1 and **Figure 8—source data 2**  Enrichment results of the genes in the consensus module (colored ‘turquoise’)

Paper: PMC9005191 (part 131 of 167)
